Gene lists read by software from the paper's tables and supplementary files (Rummagene). Names were converted to human gene symbols, whatever the organism studied; row order is not kept.

Genes (1078): RPL4, OSTF1, NNT, PHB2, PDIA4, IDH3A, IARS2, HMBS, GLO1, SNRNP70, SRSF1, PELP1, EEF1B2, PPAT, EEF1D, MYO18A, USP9X, TKT, HDHD5, ALDH18A1, TRIM21, EIF2B2, GOT1, AIFM1, TMOD3, WDR6, UBE2M, SNX27, PDXDC1, RANBP2, XRN2, SRSF5, NUP98, CTSD, HSPBP1, GCDH, DBN1, HSPE1, POR, UQCRC2, KPNA2, HSDL1, NT5C2, RAD54B, CHMP1A, IGF2BP3, PSMC4, RUVBL2, UBXN4, API5, LTA4H, ARCN1, RFC2, THOC1, RPL5, ME2, PCBP2, MT-CO2, GBA1, HNRNPL, LPCAT3, GFM2, PFKL, HNRNPR, COX6B1, STRAP, ACTN1, PRPSAP2, AGPS, PSAPL1, ANXA6, FASN, ANAPC7, PRPF6, DUT, DNAJC10, MTCH2, CPNE3, MTR, MYH9, IPO4, PRMT3, MCCC1, ILF2, ELAC2, XRCC5, PDHA1, CLIP1, RPL21, PSMD11, TMLHE, SLC35F6, PRDX4, CAND1, ATIC, RBBP7, PTRH2, CTPS1, DARS1, SF3B3, PREPL, DHCR7, TUBB, GRPEL1, DHX9, PMPCB, TCERG1, H4C1, TGM2, SEC22B, COPG2, ZMPSTE24, GAPDH, CYC1, HNRNPAB, YWHAH, PPP2R1A, UCHL5, RPS17, MPST, RPS2, PUF60, AP1G2, HEATR3, NCSTN, MRPL55, SUCLA2, COPB2, CLPX, PDHB, PFKP, ALDH5A1, HMOX2, GM2A, CACNA1E, TIA1, RPL37A, VDAC3, TXLNG, RPLP2, PSME2, SYNGR2, RPL27, HNRNPF, CLIC1, TOMM22, PCCA, SNRPD1, TCP1, C1QBP, ACADS, MTHFD1L, CLPB, RAB7A, FASTKD2, PRPF8, FKBP10, CDC123, ALDH1L2, GMPS, EXOSC4, ARHGAP18, USP5, SCARB2, SCPEP1, NSDHL, MPV17L2, PEPD, NUP188, CCT8, ATP6V1H, TELO2, ATAD3B, ABCF2, FEN1, HNRNPH2, ELOC, PSMD12, YWHAZ, RPS15A, METTL13, IDH3B, PRDX2, ELAVL1, CTNND1, GSR, RAN, UBE2I, PRMT5, PTPN1, COIL, RPL35A, ALDOC, MARCKSL1, CHORDC1, SMARCB1, IPO5, PTMA, HSPA5, CARM1, ANP32A, GEMIN5, UBA1, NUDC, DDX17, NIBAN2, PRCP, RPL14, HSPA8, COPB1, SLC25A11, TUFM, WASHC4, EIF3H, ADSL, HNRNPA0, TBC1D9B, NUMA1, ASNS, SMARCE1, RBBP4, ESYT1, RPL9, SLC1A5, EZR, CCDC22, WDR18, B4GAT1, RPL17, EIF5, IDH1, COLGALT1, ATP2B1, CANX, SAFB, EIF4G2, HNRNPD, UHRF1, ANXA11, HIBADH, GET4, CCT2, SSB, RPN1, LUC7L2, PSMA5, CTNNA2, KPNA4, TXLNA, RPS9, MYH10, BUB3, PSMB2, MCMBP, HADHA, UBE2O, LRPPRC, KDELR3, MRPS27, BCS1L, EDC4, UNC45A, MYBBP1A, MCCC2, GLRX3, U2AF2, KIF23, DPP3, GANAB, EEF1G, ATP5PO, HECTD1, RPL32, CNIH4, EXO1, ALDH3A2, TARBP1, TMEM205, TXNRD1, OLA1, NDUFAF1, PHGDH, MARCKS, CUL3, PARK7, FECH, MSH6, MSI1, HNRNPA3, PPM1G, NUP88, DDX5, SRM, RIC8A, MCM4, RIF1, SETD3, LARP1, RBM8A, LTV1, EARS2, XPO6, EIF4G1, CLTC, PSMD6, ACTR1A, NAP1L1, CPSF6, IMPDH2, GBF1, LMNB1, SNRNP200, AARS2, ACAT1, SUPT5H, PGD, PRKCSH, PMPCA, ANP32B, NIPSNAP3A, MCM5, FDPS, GART, TM9SF2, AFG3L2, NCAPD2, COPS2, EIF4A3, TAGLN2, PCCB, BAG6, EDC3, RUVBL1, NUP205, DARS2, SRSF7, HNRNPLL, PSMC1, ABCD3, MCM6, CTNNAL1, ERH, VIM, RPL19, PLCB4, RPL7A, PSMD1, RPL24, PML, RPL35, TXNDC5, SPNS1, SPAG9, HNRNPH1, CYCS, NDC1, HNRNPDL, NUP37, EWSR1, STIP1, BABAM1, TOMM40, RRM1, LETM1, PABPN1, UGGT1, SGPL1, SUPT6H, QTRT2, MATR3, CDC37, NRDC, DHX15, EEA1, DNAJA1, RPL6, ZW10, DYNC1H1, PIK3R4, AIMP2, PSMD14, POLR2A, ACTR2, LUC7L3, PSMD13, PRKAG1, TMCO1, BTF3, MYH14, TPP1, HSP90B1, FDFT1, XPOT, PARP1, CTTN, STT3A, USP7, PCNA, YARS2, GOLGB1, HSD17B12, MRPS14, DDRGK1, TPM3, MTHFD1, DHX36, LSM2, BOLA2, PFN1, SRP14, GDI2, YBX1, SEC61G, EIF3E, ALDOA, VCL, CKAP4, MDH2, PRKAR2A, CAD, CUL4B, HOOK3, YWHAE, NME1, VKORC1L1, PTCD3, ATP5F1B, SH3GLB1, SRPRB, TPI1, TTC38, COASY, LRRC59, MRPL44, ACOT9, TTLL12, TNPO3, NELFB, PUS1, HSP90AB1, HNRNPU, FMR1, H1-4, HNRNPA2B1, PSMB3, PABPC1, HNRNPC, SDHA, SPTBN1, PPP6C, THNSL1, PNPT1, RPS13, DHX30, ATP6V0A2, SUPV3L1, AGBL5, SDR39U1, GSTM3, DNM2, ACBD3, CAT, ADH5, SLC25A6, IPO9, GLMN, PAICS, OAT, EEF2, CNNM3, ACTB, SSRP1, NAA15, TALDO1, ACAD9, PSMB4, EIF3B, UBAP2L, SFPQ, PKM, P4HA1, NCBP1, KLC2, ERLIN1, FN3KRP, DSG2, GTPBP3, CSTF3, CSNK2B, BCAP31, GSTZ1, PHF6, MCM7, POLRMT, UQCRC1, NTMT1, PSMC6, RTN1, RO60, UMPS, CCDC57, VDAC2, FARSA, FER, UBA3, MSN, RAP1GDS1, PWP2, SHMT2, ZPR1, MIPEP, SPC24, TSLIG3A, PSMB7, PGAM5, HNRNPUL1, IDH2, PDLIM5, SPTBN2, LDHA, UCHL1, SPTAN1, PLCG1, BOP1, GFM1, AARS1, GOT2, RANGAP1, KRT1, RPL37, ACP6, EIF3L, NADK2, PGM1, CCDC175, EIF2S1, AP1B1, POLD1, STMN2, XPO5, TLN1, CYP51A1, DIS3, BCAS3, PDCD6IP, FASTKD1, LPCAT1, PCMT1, AKR1A1, PRKDC, PEF1, HNRNPK, KPNB1, TMPO, LONP1, BDP1, CNPY2, YARS1, ANP32E, SF3A3, MTREX, AHSA1, SCRN1, HSDL2, PDK3, NPEPPS, SAR1B, TRIP12, PTGES3, DCPH1, ZFR, TUBB4B, GOLPH3, GCN1, DDX21, NSUN2, MRPS31, CDK1, RPL30, GABARAPL2, CTNNB1, CNDP2, ATXN10, SLC25A20, TLN2, SYNCRIP, FAM162A, RTN4, ABCB7, SLC25A17, P4HB, ILF3, RPSA, NUP93, RPS3, AP3B1, CCT7, RPL29, ANXA5, ARL6IP5, GLA, CSE1L, MED4, GNPAT, RPL18, WIPI2, MIF, RAD50, AHCY, HIBCH, PSMD2, CPVL, XPO7, DNAAF5, NUP107, RPS19, ATP5PB, GLDC, GSTP1, CERS2, PHB1, HK2, SLC16A1, VDAC1, AAMP, PDS5A, DHX8, CCT3, PPIB, PRAF2, IQGAP1, SMN1, AGL, BCLAF1, RPS7, HSPD1, ACADM, MARS2, PRPF19, KTN1, PPA2, RPL3, PLEC, PSMB6, APRT, PGK1, VARS1, ANAPC1, TPR, WDR75, CDC5L, DNAJA3, MCM3, TXNL1, FXR1, DDOST, OXCT1, AQR, UFL1, RPS16, SND1, MTPN, TTI1, NAXE, PSME3, NEFM, CCT5, MCM2, SNRPA1, HSPA9, CKMT1A, NLN, HSD17B4, ATP12A, HSPA4L, SNRPD2, TIMM50, CCAR2, CLUH, DLD, ATP2A2, PSMD3, RPL28, CIRBP, GLS2, TOMM20, CLPP, PPA1, VPS29, RPL7, SAR1A, MSH2, HADHB, ATP5F1C, NUCB1, ANXA7, SF3B6, SNRPD3, TRIM28, PYCR2, G3BP2, CKB, NCDN, SCRIB, HYOU1, RCC1L, ACLY, SCCPDH, LEMD3, BTAF1, FSCN1, RPS23, KHDRBS1, PSMB1, NCAPG, MICU2, RPS6, TIMM44, ECH1, DCTN1, ENO1, FLNB, LDHB, CTNNA1, ACOX1, CS, KIFBP, KIF5B, FUBP1, PC, PA2G4, RPS3A, ATP5F1A, CPT2, PRRC2C, RPS12, TUBB6, KLC1, CRKL, DDX20, SRP54, CPNE1, ATG3, SUB1, PCBP1, SOD2, WDR1, RPL31, DSP, DRG2, NAMPT, ATP6V1A, CUL1, THOP1, HNRNPH3, PSMB5, FKBP8, SPTLC1, TXN, RPS8, USP10, COPA, CAPNS1, RTCA, HEATR1, LMNB2, EXOC1, PDAP1, IPO11, KCTD12, MMAB, SRRT, PDIA3, CAPZB, ANKLE2, PTGR2, HSD17B10, XPO1, CCT6A, RPA1, CKAP5, MPI, YWHAB, ABCF1, RACK1, LARS1, PSMA1, EIF4E, SPR, TP53, RPL34, HACL2, SMC4, TARS2, RPL11, SUGP2, PLS3, RPL15, HARS1, MTHFD2, NUDT5, TFRC, RNF40, OAS3, HNRNPM, PFAS, NENF, CAPRIN1, EFTUD2, SMC2, L2HGDH, MRPL46, WIZ, SNRPF, FARSB, MAT2A, TRAP1, ABCE1, PTBP1, GRSF1, PDIA6, MRPL10, FAH, NUP85, APMAP, CBS, PCK2, PSMA2, FUS, EIF3A, NUP62, GNAI3, SERTAD4, CAP1, HPRT1, PYGL, GTF2I, DDX24, RBM39, ACACA, DRG1, OGT, USP48, BCCIP, ALDH1B1, RBM14, PRDX1, DNMT1, NIPSNAP1, VPS33A, GRWD1, RPLP1, PEBP1, BUB1B, PDE12, PDHX, PITRM1, LRRC47, TRMT2A, G3BP1, RPL8, TMEM33, STOML2, PPTC7, TK1, CCDC47, ATP6V1B2, LBR, RPL27A, EML4, PRDX6, GPD2, ELP4, POLR1C, MDH1, INTS11, DDB1, HDLBP, CFL1, SF3A1, HK1, DLAT, DDX1, GNL3, RANBP1, ALDH7A1, DNAJC7, HADH, SFXN1, SLC25A3, SMCHD1, HNRNPA1, RPS28, EIF3G, OGA, GTF3C3, NEB, RPL23A, NT5DC2, HSP90AA1, ADAR, YWHAG, CBR1, PREP, ATP13A1, FKBP1A, NASP, HSPA4, RCC2, SLC25A5, ATP5PD, ACAT2, HUWE1, CCT4, DDX46, WDR19, RRM2, BLMH, NUP133, FUBP3, MRPS9, VCP, PSMC3, XRCC6, PSMA6, DHX57, KDELR2, NUP210, SF3B1, NXN, GRPEL2, SYMPK, PPIA, GEMIN4, CA2, GLB1, RTCB, PRKACA, CSDE1, SEC13, PAFAH1B2, MTAP, APEX1, RPL13, TNPO1, ZNF326, PXK, NPM1, TASOR, TECR, NONO, GPS1, ARHGDIA, MACF1, PSMD10, FKBP4, PI4KA, UBE3C, SMC1A, SERBP1, RPS6KA3, MRPS30, KHSRP, IPO7, CPOX, PRORP, MICALL1, RPL18A, GABRA5, NUP155, ERAL1, PRMT1, CHUK, REXO2, HSPH1, SSBP1, WDR12, SMC3, MYL6, NUP50, PSMA4, NUCLEOLIN, ECHS1, RPRD1A, DAP3, OSBP, SERPINH1, TSNAX, DICER1, TFG, KEAP1, DHCR24, RPS18, SCD, TARS1, NCAPG2, SLC25A13, HEXA, ENAH, HAT1, AP2B1, DDX6, CPSF3, IARS1, GLG1, SLC61A1, LRRC40, CYB5R3, SLC25A10, GTF3C2, ATP5IF1, PRDX3, G6PD, RPL23, SEC24C, KDM3B, FASTKD4, TRMT10C, TSFM, CALR, TRA2B, IRS4, LAMP2, SRP68, EPRS1, POLR1A, MOGS, AMOT, UPF1, RBM3, SF1, GCSH, DCPS, DNM1L, TMEM97, GRB2, AP2A1, HACD3, SEC63, IGF2BP1, ACO2, GPI, FLNA, PAIP1, POLA1, TTYH3, MRPL28, RPS5, DFFA, TM9SF3, ATAD3A, GAK, NARS1, ACTN4, YWHAQ, PLBD2, PSPC1, KDELR1, SF3B2, AAAS, STAG2, GATB, UBL5, CYB5B, SCFD1, TOMM70, COX4I1, PFKM, EIF4A1, RARS1, NKPD1, ERCC6L, XPNPEP1, NPM3, GSTO1, OPA1, ADSS2, RPS24
Column: ja6c04291_si_001.xlsx-Chemoproteomics_RTS_Full-Unnamed_0

Genes (1075): MTHFD1, ALDH5A1, PWP2, MTR, PTPN1, GOLPH3, COPA, MARCKSL1, MICU2, DDX1, RUVBL1, RRM1, SNRNP200, PCNA, EIF4A1, CAT, TNPO1, GSTZ1, HSP90AB1, DIS3, DDX46, FMR1, FAH, IARS1, XPO1, NUP37, RPL34, DNAJA3, GLRX3, RPL17, DHX8, PRAF2, HADHB, RANBP1, PGAM5, CNPY2, ZMPSTE24, CTNNAL1, CDC37, HARS1, TM9SF2, TLN2, UBE2I, IDH1, RPS8, HAT1, RPS19, SCPEP1, PFAS, ALDH18A1, CAP1, DDX21, PSMC6, TMEM33, HMBS, ANP32A, PSMC4, B4GAT1, PXK, SNRPF, ABCF2, KDELR1, COPB2, COPB1, ACOT9, SEC22B, ADAR, KLC2, MYL6, WDR75, DARS2, XPO6, HDLBP, RPL3, HMOX2, PNPT1, SMN1, OGT, PSPC1, NUP62, ACAT1, TRIP12, RPS7, MTHFD1L, HECTD1, DDB1, BDP1, YARS1, FASTKD4, DBN1, CCDC57, ERLIN1, ACTB, SMARCE1, PPIB, PFKM, VARS1, DRG2, XRCC6, SLC25A20, IPO7, IDH2, FLNA, PSMA4, SSRP1, TAGLN2, CAD, ELP4, ZNF326, PPA2, PSMB5, MTHFD2, ACAT2, BOP1, EFTUD2, BAG6, PRPF6, GLMN, TELO2, LARS1, EIF3A, CSNK2B, USP48, LBR, FER, NUP50, MYBBP1A, NIBAN2, RPS28, FSCN1, CCT6A, PLCB4, RPL31, NPM3, FDPS, RPS2, ATP5PB, UBE2O, COX6B1, PAICS, CCT5, YWHAZ, STRAP, ENAH, ATP2A2, PFN1, AIMP2, PTBP1, MCM6, PSMB2, CNIH4, THOP1, RPS9, HNRNPUL1, PSME3, NAMPT, PTGES3, RBM3, XPNPEP1, BCAP31, MRPL28, TM9SF3, MARS2, SF3B6, LRRC59, RPS13, PRPF19, G3BP1, SDHA, UBA3, CBR1, FUBP3, NADK2, EEF2, PSMB7, EIF3H, HYOU1, NUDC, IRS4, RNF40, HSD17B4, TARS2, MOGS, KHSRP, SMCHD1, KIF5B, HSD17B12, CSE1L, RPL23A, RPS6, SND1, AP1B1, HNRNPA3, ESYT1, SEC24C, AHCY, SOD2, NT5DC2, ATG3, USP5, TXNRD1, RPS15A, HNRNPF, CCT4, UHRF1, EPRS1, CTNNA2, PLBD2, ANAPC7, UBA1, CKMT1A, PHGDH, CYC1, CCT3, ACTR2, RCC1L, TECR, SMC4, EIF4G2, PSMD1, TSLIG3A, TXLNA, ACLY, PYGL, MCM4, GFM2, ME2, ATP6V1B2, EEF1G, RPS6KA3, RPL4, ABCF1, UFL1, VDAC2, APEX1, ATXN10, BUB3, LMNB2, SEC63, PRDX2, SMC2, PTMA, NTMT1, L2HGDH, SUGP2, CLUH, CANX, RPSA, OXCT1, ACBD3, NUCLEOLIN, CHUK, PSME2, ALDH1L2, CHMP1A, FAM162A, RTCB, MARCKS, FASTKD2, PREP, CTNNB1, PFKL, HSPBP1, HSDL2, SPAG9, RPL7, HNRNPK, LTV1, PC, CLPP, DDX17, MCMBP, UBE2M, MYH14, TMOD3, SCCPDH, HSPH1, MRPL10, PPP6C, PTGR2, METTL13, CPNE1, CSDE1, MCM5, ANXA5, LMNB1, TIA1, YWHAQ, AP3B1, DICER1, LSM2, GLS2, NCBP1, RPL7A, NELFB, POR, DNAJA1, PMPCB, HNRNPH3, SRSF5, IPO4, CIRBP, CTNNA1, PI4KA, BCAS3, BCCIP, SCD, FKBP4, PRDX3, COPG2, TOMM22, RPL30, GLB1, SPTBN2, KRT1, HSPA8, ZPR1, RBBP4, GSR, KCTD12, SERPINH1, KPNB1, NUP88, SF3B1, PEPD, TFRC, DDX5, DCPH1, RPL13, GCN1, NKPD1, XPOT, YWHAE, NUMA1, AP2B1, MDH2, GPD2, RPRD1A, PDHB, TCP1, SNRNP70, PDIA3, DNAAF5, WDR12, EIF2B2, VDAC1, DSP, RPL35, NUP107, RPL28, CALR, NCSTN, NCAPG2, MED4, THNSL1, VPS29, ERH, TTC38, SYMPK, TGM2, CUL4B, MYH10, EDC4, ERCC6L, HACL2, CPSF3, RANBP2, PDS5A, NIPSNAP3A, NT5C2, COX4I1, STAG2, TRAP1, EIF5, RIF1, FKBP1A, PDHA1, STT3A, KLC1, EWSR1, TK1, PUS1, ALDOC, MATR3, DHX30, GET4, GOT2, MTCH2, CLIP1, CA2, RPL19, POLR1C, TPP1, RPL27A, PRKACA, MRPS30, GSTO1, SCRIB, HEATR1, ACADS, PUF60, EML4, HEATR3, POLR1A, EXOC1, ANP32E, NCAPD2, ATP6V1H, LARP1, ATP5F1A, RACK1, PSMD12, KIFBP, G3BP2, TBC1D9B, ZW10, GABRA5, RPL37, SYNCRIP, SMC3, RBBP7, GLG1, ADSL, SAR1B, CAPNS1, DDX20, PSMD2, RPS18, STOML2, SLC25A10, MRPS27, COASY, PHB1, HPRT1, GCDH, GTF3C3, ALDOA, CHORDC1, PDXDC1, UCHL5, DDX6, PRMT3, PRDX6, CARM1, AMOT, HK1, ATP5F1C, SF1, EIF3G, LUC7L2, IPO11, KPNA2, SNX27, BCLAF1, DHX9, ECHS1, GRB2, PCBP2, RPS23, YWHAG, TMCO1, SSBP1, LPCAT3, EIF2S1, RPL27, XRN2, RPL18A, SERTAD4, SGPL1, MRPL44, AP2A1, THOC1, SLC35F6, NEB, OSTF1, FDFT1, ADH5, HNRNPR, PRPF8, SPTBN1, IGF2BP3, FXR1, MPST, VKORC1L1, GRPEL2, PEF1, HSPA4, AFG3L2, NNT, PITRM1, SLC61A1, CTPS1, PGM1, RPL14, SAFB, SYNGR2, MICALL1, PSMD11, PSMD10, GOT1, GTPBP3, OPA1, SRP14, MRPS9, NUP155, HSPA4L, TMLHE, RTN4, GLO1, RPN1, EEF1D, PPA1, PDLIM5, PSMA5, CSTF3, FASTKD1, RPL23, EIF4A3, CRKL, EIF3L, CLPX, TPR, EXOSC4, EIF4E, NUDT5, DRG1, PSMC3, NONO, TTI1, ECH1, CFL1, UBE3C, MCCC2, HNRNPH2, RBM14, RPS24, NPEPPS, CYCS, CYB5R3, CCT7, CTSD, PLS3, NSDHL, ACTN4, SUCLA2, MYO18A, PPIA, TUFM, ATP5PO, COPS2, VIM, AGBL5, PSMA2, TXN, ATP5IF1, NSUN2, SFPQ, UBAP2L, GTF2I, UCHL1, H4C1, RPS3A, NUCB1, TP53, ACTR1A, MSH2, IQGAP1, STMN2, HOOK3, CCT8, DFFA, COLGALT1, GFM1, CCDC22, RPL9, GPS1, RPS12, CPVL, ACO2, CYP51A1, USP7, GOLGB1, SRP54, GRPEL1, DHCR7, PFKP, HNRNPA0, IGF2BP1, AGL, IDH3A, CUL3, PDE12, QTRT2, GAPDH, GNAI3, OSBP, LDHB, ADSS2, SPTAN1, TOMM40, GSTM3, RANGAP1, CYB5B, RPLP1, FUBP1, UQCRC1, GMPS, TLN1, NUP188, PRORP, TASOR, HK2, PDIA4, EIF4G1, CNDP2, TSFM, FUS, MCM7, BABAM1, HNRNPLL, AIFM1, CLIC1, PSAPL1, DCPS, FEN1, DYNC1H1, NEFM, PKM, POLRMT, AARS1, PRCP, NUP205, DNMT1, NARS1, LTA4H, CCDC47, ATP2B1, HADHA, APMAP, PSMC1, REXO2, RIC8A, GTF3C2, SAR1A, BCS1L, CTNND1, NME1, FARSB, FKBP10, CTTN, LDHA, AAAS, DDOST, PSMD3, RPL6, IMPDH2, ARHGAP18, ATAD3B, HSPA5, RPL24, SUPV3L1, NLN, NRDC, P4HB, XPO7, AQR, PREPL, ANP32B, PCMT1, PHB2, NUP133, LAMP2, TPI1, CPNE3, MRPL55, SLC25A17, PIK3R4, WIPI2, ILF2, PRDX4, PGK1, ERAL1, TMPO, PCK2, HSDL1, SRPRB, NCAPG, XPO5, VCL, ARHGDIA, ATIC, UBXN4, TIMM44, MRPS14, PSMD14, RPL5, UNC45A, MCM3, IPO9, SRRT, ATP6V0A2, CAPZB, BUB1B, NAP1L1, SRSF7, G6PD, NENF, RBM39, AHSA1, HNRNPM, SUPT6H, NUP98, RPL29, RPL18, NAA15, KIF23, TSNAX, GDI2, SNRPD2, VCP, TCERG1, IARS2, SF3B2, SRSF1, ACACA, MRPS31, CCAR2, WDR6, RAB7A, HADH, YWHAB, MMAB, GBA1, UQCRC2, PPAT, EEA1, LETM1, GNL3, DUT, ABCD3, MCM2, TMEM97, RFC2, NIPSNAP1, SCRN1, CAND1, RPL35A, LONP1, AGPS, GM2A, DCTN1, SLC25A5, KDELR2, TIMM50, TRMT10C, OLA1, SLC16A1, MIF, CDC123, PA2G4, TKT, TRIM21, HSD17B10, PMPCA, CPT2, CDC5L, GART, DNM2, DDRGK1, INTS11, GAK, MYH9, PSMD13, CBS, PPTC7, PYCR2, IDH3B, TTYH3, MT-CO2, RRM2, FN3KRP, DNAJC7, CLTC, TOMM20, CCT2, PAIP1, RPL11, CCDC175, ARCN1, MIPEP, SCFD1, SF3B3, MPV17L2, GLDC, H1-4, TNPO3, USP9X, PABPN1, PLCG1, ANXA6, SMARCB1, GANAB, TUBB, ALDH7A1, TPM3, DSG2, CKAP5, USP10, TRA2B, UBL5, GATB, PRKCSH, WDR18, GABARAPL2, RAN, MSN, NUP210, SMC1A, HNRNPDL, SUB1, POLR2A, AKR1A1, PRMT1, TARBP1, MSH6, COIL, SPTLC1, YWHAH, TALDO1, ACP6, SDR39U1, CKAP4, EIF3B, PDAP1, RPS5, ELOC, SF3A1, PSMD6, TXNDC5, BTF3, MTREX, ANXA7, MRPL46, PDCD6IP, ZFR, SPR, ACTN1, TUBB4B, SHMT2, PPM1G, LPCAT1, HNRNPA2B1, CLPB, YARS2, ELAC2, EXO1, SNRPD1, CACNA1E, PTRH2, DHX36, PSMA6, PABPC1, HUWE1, SRM, CERS2, RPL32, TMEM205, SH3GLB1, MPI, TXNL1, HIBCH, RTCA, TOMM70, SFXN1, APRT, WDR1, MTPN, PRPSAP2, ILF3, SCARB2, CAPRIN1, DHX57, NCDN, RPA1, CPOX, VDAC3, ATP5F1B, STIP1, BOLA2, HSPE1, EDC3, PEBP1, HDHD5, PML, UPF1, SEC13, PSMB6, ATP13A1, HNRNPH1, HACD3, LRRC40, SUPT5H, ABCE1, PCBP1, SPC24, IPO5, PRKAG1, PAFAH1B2, RAD50, WASHC4, HNRNPU, PTCD3, RUVBL2, MAT2A, WIZ, XRCC5, GEMIN5, ATP6V1A, ELAVL1, SPNS1, PDIA6, SERBP1, PSMA1, RO60, TXLNG, DDX24, TFG, RPL8, PRRC2C, HNRNPC, RPS16, ANKLE2, U2AF2, POLA1, PSMB3, TARS1, KEAP1, TRIM28, ALDH1B1, NDUFAF1, NDC1, PLEC, CDK1, DARS1, RPS17, SLC25A3, HSPA9, GNPAT, PGD, KDELR3, ATP12A, AARS2, DNAJC10, MTAP, KPNA4, NAXE, HNRNPL, ARL6IP5, SEC61G, ALDH3A2, PCCA, RPL15, KDM3B, OAS3, MACF1, UMPS, PRDX1, HNRNPA1, PHF6, PRKDC, NASP, PDK3, ABCB7, HNRNPAB, SETD3, DLD, ENO1, SRP68, POLD1, AP1G2, PELP1, SNRPA1, GEMIN4, UGGT1, SF3A3, DHCR24, HSP90B1, GLA, FKBP8, LUC7L3, PCCB, SNRPD3, FECH, HSPD1, PRMT5, AAMP, HNRNPD, TRMT2A, ACOX1, MSI1, P4HA1, GSTP1, GCSH, OAT, HSP90AA1, PARK7, GRSF1, API5, EZR, EEF1B2, GBF1, RARS1, RPL37A, MDH1, RBM8A, RTN1, KTN1, OGA, PDHX, CKB, KHDRBS1, MCCC1, RCC2, SLC25A13, CS, NUP93, DPP3, ACADM, GRWD1, ACAD9, DAP3, PARP1, NXN, FLNB, SLC25A6, DHX15, PRKAR2A, ANXA11, CPSF6, SLC25A11, EIF3E, ATP5PD, ATAD3A, GPI, CUL1, YBX1, FASN, PSMB1, BLMH, RAD54B, RAP1GDS1, RPLP2, FARSA, LEMD3, C1QBP, WDR19, HIBADH, LRPPRC, RPL21, VPS33A, ANAPC1, TTLL12, DNM1L, TUBB6, SSB, BTAF1, PSMB4, SLC1A5, PPP2R1A, RPS3, ASNS, NPM1, EARS2, DLAT, HEXA
Column: ja6c04291_si_001.xlsx-RTS_Pivot-Gene

Genes (1564): GSTO1, TCP1, ATAD3B, SLC19A1, SLC25A6, AHSA1, ABCF1, HNRNPUL1, MT-CO2, NUP88, SH3GLB1, PARK7, BABAM1, NCAPG2, PKN2, KPNA2, AASDHPPT, CCDC175, AKAP12, ACADM, HNRNPC, TSFM, IPO5, IPO9, FLNA, PEPD, RPS15A, RTTN, P4HA1, LTN1, RAP1GDS1, GOT1, LTV1, MAP7D3, SPNS1, ILF2, EIF4H, TMED10, MGME1, GTF3C3, PGD, ATP2B1, PRMT3, STON2, TLN1, CCT7, NUP93, HDLBP, RPL24, NAXE, XRCC6, MTREX, TSN, GOLGA2, ABCF2, LARP1, HMBS, ESD, NENF, MRPS2, MRPS16, TCEA1, MPV17L2, PGLS, H1-3, MCTS1, MRPL28, PARP1, DDX6, RPLP1, ERLIN1, IMPA1, MRPS31, RUVBL2, SAR1B, RPL5, IGF2R, RPL7, SUCLG2, HSDL2, MARCKSL1, NPEPPS, PRPF6, RPL6, ATP6V0A2, TOMM22, PSMA1, PLAA, ATP1B3, PRORP, RIC8A, CAPN1, PSMB4, SMC1A, SMC3, EEF1G, HPRT1, COASY, NUP188, DDX5, FMR1, ERH, TFG, FASTKD2, EIF4G1, COLGALT1, SPTLC1, KLC2, TCEAL4, ANKRD52, MATR3, KDELR1, MTHFD1L, C1QBP, SRSF6, RCC1, LDHA, STAT3, POLD1, NME1, RPL13, MT-ATP6, SYMPK, PDHB, SRSF5, TTLL12, GSTZ1, TM9SF3, PSMD12, PTBP1, PSMC4, ARHGDIA, UBR4, SMARCA4, RO60, SSRP1, TUBB4B, RUVBL1, AUP1, ACTN1, HSPA5, SLC25A17, ACTN4, VTA1, DCAF7, ACTR1A, PEF1, ALDH9A1, GLA, PSMD13, PSMB1, TMEM38B, PRPF19, GCDH, PELO, FUBP3, RNH1, GSR, ANAPC7, MXRA7, TUBGCP4, GLS, CTSD, ZMPSTE24, NDUFS8, SLC25A20, NCAPD3, UBE3C, ERP44, COPG2, PTCD3, EPB41L2, FASN, NEDD8, PAICS, CRKL, UQCRC2, MOGS, FSCN1, RPL27A, CYB5B, BCLAF1, PRPF31, TPP2, PSMD6, HPDL, VIM, UBA1, PSME3, BOP1, SAFB, LDAH, ILF3, HM13, VDAC3, STMN2, MRPS34, SLC3A2, DHX57, GTF3C2, NUP153, GTF3C5, CUL4B, SUPV3L1, OTUD6B, ATP5F1B, CPSF3, EIF3F, SRPRB, S100A11, MRPS14, HNRNPA1L2, SCARB2, HSD17B10, GABARAPL2, RAD9A, SEC24C, HNRNPUL2, ITPA, LAMP1, SF1, RAN, RIOX2, EIF4B, TXN, DHCR24, ERAL1, UBXN1, UGGT1, TGM2, SLC35F6, NIBAN2, DIS3, EXO1, PGM2, THOC2, NUCB2, RPS20, RPS3A, PRIM2, AP2A2, COIL, SF3A1, LRRC40, RPL34, PGRMC2, SLC25A11, IRS4, PSMD2, POLR1B, KHDRBS1, ACLY, POR, TMOD3, TKT, NUB1, ATP2A2, PDIA3, OPA1, BAIAP2L1, CHMP1A, FLNB, HK1, SEC31A, APRT, TAF6L, EPHX1, ETF1, CEP43, PRIM1, AGAP3, HMGN2, SEC63, B4GAT1, GAK, PGM1, TOMM70, KIFBP, VPS51, TMEM205, XPOT, SYNGR2, HSDL1, PDP1, HNRNPD, VCP, TTK, SKIC2, ALDOC, TFRC, PSME2, GDI2, PWP2, TTC38, CPOX, ATP5MG, PAPSS1, USP11, PPP5C, API5, USP19, NDUFB4, ALG1, C19orf25, FKBP4, HMGCS1, IPO11, SNRPE, PDS5A, PEBP1, LIG1, YWHAH, RTN4, SLC25A3, PRPF8, IQGAP1, AP3M1, SUGP2, TXNDC5, SYNCRIP, RCC1L, DEGS1, CPD, ALDH1L2, RPS11, DDX21, PSMD10, DHX9, PHB1, BCAS2, PDIA4, TNPO3, PSMA6, PDE12, ATP5F1A, OCIAD1, INTS11, NUBP2, GARNL3, BRAT1, AKR1A1, GOLPH3, PLD3, PPP6C, DIABLO, PRDX6, FKBP10, SNRPF, CDK1, HSPA9, RFC2, ASNS, RRM2, COPZ1, DNM2, EIF3A, TELO2, PFDN2, WDR1, EIF2B1, EIF3M, EARS2, RPS28, NUP155, NCSTN, NME2, G3BP1, PFKM, MCCC2, APEX1, TXNRD1, CAPRIN1, UMPS, TCERG1, MRPS9, WDR75, CSTF3, PITPNB, SETD3, RANGAP1, RIMOC1, IGF2BP1, SMCHD1, NT5DC1, LPCAT3, PSMD11, AK2, USP7, DLAT, UQCRC1, SMC4, FANCD2, PREP, MYL6, PRKCSH, TIMM17A, ANXA6, LRPPRC, SPR, IPO4, ACAT2, TPM3, BCAS3, POLRMT, BZW1, CKAP5, RPL3, NSUN3, GTPBP8, COPS2, AP1B1, H1-4, PSMB6, YARS2, BAG2, SRI, HACD3, CCDC47, GATB, GNAS, ATP5MF, CLTC, PDLIM5, XPO5, DDX20, SRP54, SLC61A1, COX4I1, NASP, SPTBN4, TYSND1, BABAM2, SKP1, SNX27, UNC45A, LARP4, LDHB, CDC6, MKLN1, THOP1, CTPS1, ALDH1B1, YWHAG, RPL4, RPA1, GALNT2, NUP205, KCTD12, GCSH, CDC37, ATL2, IQGAP2, RPL23, TRABD, ADAR, SEC61G, MCMBP, ATP12A, SCNN1G, MAN2B1, NDUFS2, EIF2S1, SPART, DDB1, HADHA, PDHA1, VARS1, RPL18, AAMP, CBS, ACTG1, LSM2, EIF4A3, UBAP2, ABCE1, CIP2A, MAU2, HSD17B11, DNAAF5, RBM39, SEC22B, PRDX3, RPL35A, GNL1, BCS1L, SF3B1, HMOX2, TPI1, PPP1R7, ALDH7A1, AP2B1, UHRF1, RPS2, PSMA3, PSAP, MTO1, ARL6IP5, PPP6R3, URB2, SCFD1, CTNNAL1, ERLIN2, NELFE, NUMA1, TMTC3, ATP6V0A1, NUCLEOLIN, YWHAQ, DHX36, ALDOA, SNW1, GFM2, KLC1, RBBP7, KATNAL2, IMPDH2, RBM3, ANP32A, HEATR1, HNRNPR, PYGL, RPS8, NCAPD2, WDR6, PRKAG1, PKM, RPS3, RBFA, RPL23A, XPNPEP1, QRSL1, TMX1, GPD2, TUBB, EIF2D, PIK3R4, ACOT9, MRM3, GLDC, EIF3D, PTGR2, COPS5, CDC23, PTPN1, PFN1, PSMC2, NAA15, RPL27, ZC3H7A, GART, CUL2, GPI, PPP1CC, FDFT1, CBR1, PRKRA, MCCC1, FASTKD1, GM2A, KARS1, AP1G1, LYRM7, EIF2AK2, PTGES3, CLPB, TIMM17B, CSE1L, MTHFD2, AFDN, TUFM, EFTUD2, KPNB1, TSNAX, ETFA, PLK1, EIF5, CHERP, SERBP1, TBC1D9B, MAPK1, TPP1, PM20D2, SNX9, PPA2, NXN, UBR5, MYH10, SEMA5B, HNRNPAB, CAPZB, PYCR2, DARS1, POLA1, ATP13A1, MRPL40, TMPO, SIGMAR1, PRRC2C, HSD17B4, KNTC1, GANAB, SGPL1, VAPA, TARBP1, DNAJA3, VCL, NHLRC2, WLS, ARPC3, IRF2BP1, FUS, DNAJA1, AP2A1, EXOSC4, VAV2, POLE, AAAS, PNP, DDX49, COX5A, NUP160, SPDL1, PPIA, VPS35, TIMM50, CIRBP, ECPAS, MED23, ATP5IF1, DYNC1H1, RANBP2, EPRS1, SRP9, FAH, SELENOO, CCT2, GLRX3, ANXA11, STUB1, RPS6KA3, SBDS, LAMP2, P4HB, ATP5PD, CTTN, NIPSNAP1, TFAM, ANXA7, AGPS, RPL31, ALKBH5, BAG6, SF3A2, MRPS17, PSMC5, STT3A, RPL36, RPL10A, UCK2, NOP58, BCCIP, AKAP1, AIMP2, VPS29, TMEM33, TEF, NONO, AGK, TTYH3, RPS6, PSMC1, HSPE1, HSP90AB1, MACF1, TRIM28, IQSEC1, MDH2, NIT1, RPL35, AP2M1, PAPSS2, FXR1, ABCD3, ACTR2, BUB3, DCXR, TAGLN2, OGFR, ELAVL1, SF3B2, GIGYF2, CHORDC1, OLA1, MTPN, MRPL55, SF3B3, M6PR, H1-10, SNRPD1, DYNC2H1, TRA2B, PCBP1, CUL1, BUB1B, PLOD2, EIF3B, EWSR1, NUP50, WIZ, SMARCE1, CPSF7, ADH5, SLC1A5, NSF, ATP5MK, MAP4, ADSL, ACBD3, SUB1, HNRNPH3, NPLOC4, THOC6, COX5B, EEF1B2, NCBP1, THNSL1, UFL1, CYCS, NARS1, RBM10, SPC24, PSMB3, FAM162A, PTGR3, SMARCB1, NPM3, HNRNPA3, SF3B4, CCT6A, TXNL1, PGRMC1, ANKLE2, RPLP2, DCTN1, MYH9, OGA, PPTC7, SCARB1, ELP2, PIGS, FEN1, HSP90AA1, CA2, TP53, KPNA4, RAD50, HSPD1, GNL3, TNPO1, DARS2, HOOK3, PSMC6, HK2, UCHL3, NADK2, GPS1, GOLGB1, SMN1, PELP1, GET4, NUDC, OAT, PSMB2, TBC1D15, IVD, ZPR1, PPAT, MDH1, FARS2, ACADSB, GNAI3, PRPSAP2, RPL18A, ADSS2, DPM1, IDH2, MCM4, DDX17, RPN2, CHTF18, LIMA1, RAB14, CYP51A1, PRC1, RPL32, TNPO2, RPL28, SLC25A13, ACACA, KTN1, KIF5B, PDAP1, RPL11, SPAG9, ATIC, SFN, SRSF9, CAT, CKAP4, PFAS, HGH1, EXOSC5, CALU, SLC39A14, IK, AP3D1, FAR1, ACOX1, XPO6, RPL30, MYH14, RPRD1A, ACAT1, HADHB, EIF3L, PPIB, DSP, NANS, UBE2I, PIGU, CORO1C, EEA1, LUC7L3, WARS1, LMAN2, CKMT1A, AASS, SHMT2, NOP56, LAS1L, RCC2, MTHFD1, METTL15, PICALM, RPL29, ATP5F1C, POLR2B, RPL38, CPT2, DDOST, TALDO1, IFT56, GYS1, PLBD2, SMARCC1, TBL2, FHL1, GTF2I, DNAJC10, USO1, TPR, FLAD1, ZNF326, ARL1, UQCR10, TBCB, FKBP8, SKIC3, WDR18, BANF1, AHCY, ATP6V1A, ANP32B, TTI1, STMN1, SUCLA2, MRPS35, RPL14, CLASP2, PRPF40A, CFL1, RDX, DRG1, SNRNP70, NDC1, NUP37, ATP5PB, RPL8, TRIM25, TMLHE, NELFB, AGL, ECHS1, CCT5, CCAR2, SRSF1, NUDT21, PRMT1, DLD, NOL9, OSBPL9, RPSA, NUP98, FERMT2, L2HGDH, SRP14, MCM7, USP9X, EXOC1, RPL12, NTMT1, TUBA1C, HEXA, CLPX, FDPS, MSN, MRPL10, SNRPD2, TLN2, GRPEL2, RPS16, OGT, SMC2, QTRT2, TK1, AKR1B1, ERCC6L, G3BP2, PDXDC1, NNT, RANBP9, IGF2BP3, RNPEP, CCT4, CLPP, THRAP3, U2SURP, LPCAT1, TASOR, PC, GNPAT, TXLNG, HNRNPA0, NT5C2, PPA1, CCT8, MOCS1, RACK1, DHX15, HSPA8, HYOU1, PPP2R5C, UBA3, PPME1, PUF60, ESYT1, TOMM20, MCM2, DDX46, AHCYL1, NDUFS1, USP48, RANBP1, RPP30, COX6B1, TBC1D4, ABCB7, NEFM, HNRNPA2B1, TSPAN6, EIF4E, MGST3, PCYOX1, HECTD1, TACO1, EDC3, RPL19, EXOSC6, GLB1, DAP3, YWHAB, AARS1, GOLGA3, ANXA5, SCCPDH, RPL7A, MCM3, TMEM97, MTCH2, EIF4G2, UBAP2L, PI4KA, GSTM3, RABGGTA, PRKAR2A, BID, RPL37, RPS18, IDH3A, PSMA4, CACYBP, PAIP1, PCCB, VAT1, ACO2, ATG3, PGAM5, SND1, RNF40, CLNS1A, MDN1, RPS25, GAPVD1, HOOK1, PREPL, MTAP, GEMIN5, STIP1, MICU2, PLS3, BSG, TRIP12, PTRH2, CDK5RAP3, VKORC1L1, IPO7, PMPCA, PDK1, GRWD1, YWHAE, SCRN1, WASHC4, RBM14, NT5DC2, WRN, ALDH2, TM9SF2, POLR2E, DHX30, RRBP1, HNRNPH1, JUP, CERS1, ARF4, PPP2R1B, GRSF1, ZNF207, RPL21, UTS2, EIF3H, HNRNPU, VDAC1, STAM, PFKP, POLR3C, BAG5, CCT3, RCN2, GCAT, XPO1, PSMD3, COPS4, ACAD11, NUP133, MIPEP, TXNDC17, TSLIG3A, ELOVL1, CYB5R3, PHGDH, DDX24, TIMELESS, CPSF6, NKRF, HIBADH, REXO2, TIA1, SPTAN1, PTPN11, MRPS23, ESYT2, U2AF2, STOML2, EIF3K, RAD54B, NUP62, DNM1L, ABCB8, GLMN, PLEC, MCM6, HUWE1, ATP5PO, ENAH, RPL9, GEMIN4, HSPA4, HIBCH, HEATR3, IPO8, HAT1, SSBP1, CTNNA1, RTCB, FUBP1, TOM1, PTMA, TARS2, MPRIP, ALDH3A2, NSUN2, MPST, SOD2, USP15, PPP2R5D, KDELR2, YARS1, RPS19, SF3A3, BOLA2, KIF11, ACP6, RPS17, PPM1G, PCBP2, DDX47, EML4, MYBBP1A, HNRNPK, NTPCR, YBX3, WIPI2, PURA, RPL17, ARHGAP17, NIPSNAP3A, EIF3E, AIFM1, MRPS10, SUPT5H, RARS1, PFKL, ACTB, LMNB1, TUBB4A, TRIP13, PTDSS1, POLR2A, PSMB5, CDC73, GLG1, EIF4A1, ABHD10, CHCHD3, RPS14, UBL5, NF1, EZR, IDE, RPS15, MAT2B, CPNE3, CTNNBL1, SURF4, PLS1, NUDT5, RPS21, CEP290, EIF3G, CARM1, IARS1, H4C1, HSD17B12, NUP210, NAMPT, PCNA, SRM, EIF2B2, TECR, PSMD8, CUL3, RAE1, PRDX1, RTN1, RPL22L1, ELP1, ANAPC5, PSMB7, UCHL5, APMAP, HNRNPLL, COX7A2, PSMD1, SLC25A10, PGK1, DAD1, MIF, COPG1, PCCA, HDHD5, RPS13, CDC45, CCDC22, DHX8, DHCR7, BCAP31, LUC7L2, NAA25, CNOT1, TXLNA, SEC23A, TUBB6, FKBP3, PAM16, RPRD2, RELA, BZW2, APOL2, ATL3, NDUFS3, SEC61A1, THOC1, RPL15, FANCI, FKBP1A, RIF1, CANX, XRCC5, NCAPH, RPL37A, IDH3B, MSH2, SLC16A1, MRPL37, SNRNP200, NAP1L1, HARS1, SRRD, DDX28, IDH1, LCP1, ERP29, DRG2, ANP32E, FASTKD4, CARHSP1, WARS2, NCAPG, ATXN10, ATG7, CNNM3, NPM1, DUT, ZFR, CAPNS1, CERS2, H1-2, ATP6V1B2, RBBP4, LRRC47, SACM1L, SDHB, PSMC3, P3H1, CEBPZ, COPE, RPS12, PSMF1, LARS1, ASNSD1, OXCT1, PSPC1, ICMT, CAND2, TRMT10C, COPB1, POLR1C, GCN1, GUF1, SRSF3, XRN2, DCPS, USP39, SNX5, EEF1E1, FARSB, HADH, HNRNPH2, PSMG2, HSPH1, DDX1, ERBIN, SNRPD3, LRRC59, MSH6, RBBP6, VPS33A, G6PD, HNRNPL, PRDX4, PHF6, SLC25A5, SNRPA1, PRPF4, ETFB, GCC2, PRCP, HACL2, CDC5L, ACAD9, ACP1, POLR1A, SPTBN1, SDHA, IARS2, CAND1, TRAP1, ALDH5A1, OSBP, CYC1, UCHL1, RARS2, CD81, TPX2, STAG2, LEMD3, RPS24, BTAF1, ZC3HAV1, PA2G4, EEF1D, ECI1, TMED2, SUMO1, FLII, PODXL2, SERPINH1, DPP3, CACNG6, TRIM21, MAPRE1, CNPY2, PDHX, FAM120A, PUS1, LETM1, MRPL44, EMD, SF3B6, ANAPC1, HTATSF1, ME2, BLMH, KDELR3, MAGT1, MRPL3, PACSIN2, MARCKS, SUCLG1, MTA2, HNRNPA1, YBX1, NAP1L4, OAS3, NUCB1, NUP107, NDUFA10, MPV17, DYNLL1, MAT2A, GSTP1, DLST, ALDH18A1, HDAC2, RPS23, KRT1, GAPDH, MRPS30, NLN, MRPL46, TIMM44, RCL1, DICER1, ARPC4, LONP1, AP1G2, PABPC4, NRDC, PLCG1, TOMM40, PMPCB, IBA57, RAB7A, WDR12, KIF23, PABPC1, LBR, ADPGK, POLDIP2, GOT2, DSG2, RPN1, TRMT2A, CKB, DYNC1LI1, GRPEL1, VN1R5, DNAJC7, AARS2, PDXK, PDIA6, RPS7, AK4, AP3B1, STRAP, TARS1, CAD, PSMD14, SYAP1, HNRNPDL, SSB, PSMA5, ASCC3, GBA1, AMOT, HELLS, CNIH4, PDCL3, AATF, PRMT5, PAFAH1B3, HDHD2, DNMT1, SDR39U1, PRKDC, LAP3, GBF1, DAZAP1, AIMP1, HDHD3, CLIC1, UAP1, NSDHL, DSTN, UPF1, VPS18, MRPS22, EEF2, PDK3, GTPBP3, USP10, CS, ATAD3A, YME1L1, GFM1, SCRIB, RPS5, COPA, UBFD1, HNRNPF, NAT10, TUBB8, ENO1, PPT1, UBE2O, SAMHD1, AFG3L2, DEK, RPS6KA1, ZW10, NCKAP1, HSP90B1, SDCBP, ELOC, SCPEP1, GMPPB, SRSF7, RTRAF, PML, USP5, CSDE1, CTNNB1, MPI, GLO1, GMPS, FN3KRP, ROBO4, KHSRP, PCMT1, SLC25A22, AQR, RPS29, CSNK2B, PPIF, HNRNPM, CPNE1, ERO1A, CPVL, SLC35F2, PPP2R1A, SEC13, PABPN1, SFXN1, HSPA4L, PSAT1, YWHAZ, RBM8A, PDCD6IP, VDAC2, PCK2, PNPT1, MCM5, LTA4H, DDT, PAFAH1B2, RPS4X, NUP214, RTCA, MRPS27, ARCN1, TIAL1, GAA, LMNB2, SFPQ, ELAC2, CSK, CALR, SRRT, PSMA2, PHB2, SMPD4, HMGB1, ACADS, IMMT, SAR1A, HCFC1, NUTF2, EDC4, PITRM1, OTUB1, SRP68, CLUH, TMCO1, ADD1, RPS9, CCS, TPT1, UBXN4, CISD2, RRP1B, LARS2, MMAB, PYGB, ECH1, SMU1, RAB3GAP2, COPB2, FASTKD5, DBN1, LMNA, HSPBP1, RRM1, PRDX2, CAP1
Column: ja6c04291_si_001.xlsx-Chemoproteomics_MS2_Full-Unnamed_0; ja6c04291_si_001.xlsx-MS2_Pivot-Gene

Paper: PMC13397561
